Paper: PMC4741888
Source: Rummagene, which extracts columns of genes from supplementary tables. Genes are given as human symbols even where the study used another organism, and not in the table's order.

Column: oncotarget-06-40186.nxml--GeneName
Caption: anterior/posterior pattern formation, driven by numerous homeobox (HOX) genes. Humans have 39 HOX genes, **2**  Log2 fold change values (Log2FC) and multiple-testing adjusted p-values for HOX genes and antisense HOX genes that are significantly (values in red bold) differentially expressed in at least one pairwise comparison at the 1% thresholdHOXA1HOXA4HOXA7HOXA10HOXB6HOXB7HOXC4HOXC6HOXC9HOXC10HOXC13HOXD9HOXD10HOXC-AS5HOTAIRM1HOXD-AS2HOXA-AS2
Genes (13): HOXA1, HOXA10, HOXA4, HOXA7, HOXB6, HOXB7, HOXC10, HOXC13, HOXC4, HOXC6, HOXC9, HOXD10, HOXD9

Column: oncotarget-06-40186-s002.xlsx-SuppTableS7_ConsistentlyDEgenes-Supplemental_Table_S7_Genes_that_are_significantly_differentially_expressed_in_all_three_pairwise_comparisons; oncotarget-06-40186-s002.xlsx-SuppTableS7_ConsistentlyDEgenes-Unnamed_1
Caption: trio from a single patient. Clinical information, library preparation and sequencing metrics are in **Supplementary Table S1**
Genes (77): A2ML1, ABLIM1, ABTB3, ALOX12, ANXA1, BARX2, BNIPL, CAPN14, CBR3, CRCT1, CRNN, CRYBG2, CSTB, CYP3A5, CYP4F12, EHD3, EMP1, EMP2, ENDOU, EPB41L4A, EPS8L2, EXPH5, FEZ1, FMO2, FUT3, FUT6, GBP6, GRHL3, HLF, HOPX, ID4, IL1RN, INHBA, IQCN, ISG15, KLF4, KRT13, KRT4, KRT78, MAB21L4, MAL, MAMDC2, MAML3, MGLL, MMP1, MMP9, MYZAP, NCCRP1, NIPAL1, NMU, NRTN, PADI1, PAX9, PITX1, PPL, PRSS27, PRSS3, RAET1E, RHCG, RMND5B, SASH1, SCEL, SH3BGRL2, SIM2, SLC25A25, SLC44A3, SLURP1, SPINK5, SPRR3, TENT5B, TGM1, TGM3, TJP1, TMEM17, TMPRSS11B, TRPS1, VSIG10L
